Paper: PMC4232541
Gene lists read by software from the paper's tables and supplementary files (Rummagene). Names were converted to human gene symbols, whatever the organism studied; row order is not kept.

Column: 2159.nxml--Gene_Name
Caption: NormFinder analysis, we selected RPLP0, ACTB, GAPDH, GUSB, and TFRC for further qRT-PCR validation (**Table 3**)  Transcriptome analysis of five selected reference genes from HUVEC cultured under different conditionsACTBGAPDHGUSBRPLP0TFRC
Genes (10): GAPDH, TFRC, B2M, RPL13A, GUSB, RPLP2, RPLP0, ACTB, HPRT1, ATP5PB

Column: 2159.nxml--Gene
Genes (5): GAPDH, RPLP0, ACTB, GUSB, TFRC
